Paper: PMC11438911
Source: Rummagene, which extracts columns of genes from supplementary tables. Genes are given as human symbols even where the study used another organism, and not in the table's order.

Column: 41598_2024_Article_72163.nxml-Table_2-daeQTL_gene
Genes (24): MLLT10 EMB AMFR MAU2 PRORP WDR43 C6orf136 ABHD8 NPAT CRYAB FTO TECPR1 SART1 FBN1 AKAP9 CASP8 ATXN10 SPI1 YME1L1 GATD1 NIPAL1 BTN3A2 SMC2 HLA-A
